Paper: PMC7367371
Gene lists read by software from the paper's tables and supplementary files (Rummagene). Names were converted to human gene symbols, whatever the organism studied; row order is not kept.

Column: 41598_2020_Article_68725.nxml--Gene_name
Caption: of VPA (0.6 mM) for 5 h exhibit increased expression of glycolytic genes (Table **1**)  VPA up-regulates expression of glycolysis genesHXK2PFKPFK2TPI1GPM1ENO1ENO2ERR2ERR3
Genes (7): ENO1 ENO2 ESRRB ESRRG HK2 PFKFB3 TPI1
